Source: Rummagene, which extracts columns of genes from supplementary tables. Genes are given as human symbols even where the study used another organism, and not in the table's order.

Genes (613): CACNA1D IL10RA SLC49A3 FKBP11 FBXL22 ZNF599 CNIH4 HASPIN CPT2 CSTF3 ARPC5 TMEM183A KBTBD8 FANCL PRRX1 SHLD1 TACR2 ITGB6 JARID2 TGM5 NRSN1 RBPMS2 ERGIC1 IL33 MTSS2 RAB23 DDIT4 ALG14 GFM2 SRSF11 SLIT2 KCNC1 FBLIM1 SNX6 RIDA RBPMS RPL37 IL17RD HES2 GAS1 MCM6 FOXA3 IFI44 MAX RBMXL1 DCUN1D4 SYNE3 PHKA2 HOXA3 TSPAN33 GRAMD1A SLC25A25 MEPCE PEX19 EHF CTSA PLAU RILPL2 CEP112 SNN BCL10 NUS1 BRD2 BNIP3 ZNF77 SNX15 CAT KCNMA1 LRRC8D CENPB HTR2B RUNX1 MOGS SHC4 ZNF462 POC1A ANAPC15 SLC30A6 CYB561D1 SH3TC2 MESD CCDC71 ITGA10 CHCHD4 CALB1 FUT4 CCNG1 BRI3BP SELL LGR5 SRSF10 HPDL ANP32B FRMPD1 GPM6B SS18L1 H2AX PLP1 CREG1 PRKCSH RNF138 PREB GADD45G CREM DPH3 VAMP8 SRP9 ZEB1 SFXN4 GMIP TMUB1 SINHCAF ANXA3 MCUB CASP8 BCL2L2 TMEM179B MED24 SPTSSB DUSP5 COX7A2L KCTD16 RBCK1 PEX11G FBLN5 KYNU ZBTB46 ST14 MDK TCEANC2 SNX8 MBP PLEKHH2 NEXN NXPH2 POU2F3 ABHD17A HRH4 RFK PSMB7 DTX3L TSTD2 CD300E MGAT3 URM1 MMGT1 TRIB2 SLC23A2 FOSL2 CMTM5 FABP2 MRPS23 FSHR GRB2 KIAA0513 GRP SLC16A6 ESRRG NXF1 CCDC170 CACNA2D3 PAIP2B MRNIP OVOL1 SEMA4D PGD SYNDIG1 DPH6 TLNRD1 TGFBR3 M6PR DUSP6 ERI3 OTC CNR1 PHRF1 USP2 C5orf22 THNSL1 MTDH SDHA TTC19 PGAM5 BMAL2 CDK18 SESN2 SPDL1 CRKL MSRB3 LRRC8B RNF41 ENOX1 POPDC2 ABCA4 FOXRED2 KRT80 MGAT4B SCAMP4 DGKZ PRKCD PLEKHB2 FIS1 ACER3 MEDAG KCNS3 PDIA5 SBSPON MIGA1 HELLS TSEN34 VMAC SLC6A15 ZDHHC20 PRXL2A IGDCC4 PPIF DMRTA2 BTG2 PRDX5 SLC25A38 ARID3B PHB1 FLI1 KIF3A DIP2B JAGN1 PFN2 GLTP TNFRSF19 U2AF2 SMARCA4 BTG1 LRATD2 HECA TRPV3 MDGA2 TMCC1 CHST2 GOLM1 PDLIM1 ARHGAP24 AP2M1 CCDC158 PRF1 TMSB10 PPP4R4 CKS1B RHEBL1 SPG21 EHHADH CRLF3 DDAH1 CYRIB MARCKSL1 ATP5MC3 ARF6 MPG IL17D G3BP1 PRPF19 INIP AP2A1 AMMECR1L IMP3 TMEM9B GLYCTK TPP1 OXR1 FANCF COTL1 AK2 MIS18BP1 HTR2A MAP3K1 FAM89B CLIC1 MRPL2 ELAVL4 GCA SMPD3 SLAMF1 DOLPP1 CDKL5 PEX5L NPNT TOR2A LACTB2 IFFO1 PLCL2 MMP19 TMEM43 FLRT2 FGFR3 SYNPR CCNA1 TTLL7 YTHDF2 DPT MAP4K2 PTTG1IP SCARB1 ST6GALNAC4 TMEM33 RTKN MBD2 PUS7 DTNA TASL FAM91A1 TCEAL9 SLC60A2 TTC39A YWHAB CCT5 SLAIN1 PHOX2B MACROH2A1 CAMK2D DENND2D NCBP2 PDS5B FAM131B STING1 RHBDF2 FAM53C YWHAZ PARP12 CCND1 CTSO KCNE4 CHFR ZDBF2 SERTAD4 ADCK1 TCTA CRELD1 TNFRSF10D PCDH10 UPP2 SULT4A1 IFNG TTPA CAPN3 TRAF3IP3 TMX3 FASTKD3 PSMD10 PGP XCR1 SKAP2 NECAP2 RUNX1T1 PKIB PLEK2 AP2B1 ZDHHC18 XYLT2 HOXB3 PEX12 DEPDC1B DESI2 CYP24A1 NCF4 PTGER3 ERF C14orf119 LITAF MEX3C ZNF484 KCNA4 UCHL5 RORB ZBTB20 PRKX TYK2 ZNF619 ETV1 UBALD2 SQSTM1 MILR1 EPB41L4A RNF186 TEX2 CISH DAGLB AMOTL1 FAP ACTR3 GRIK3 C6orf120 UXS1 CHEK2 SNX12 DERL2 SOCS6 RETREG3 CDK1 SNAI1 UBE2G1 RNF141 MOCS2 GDF6 UCK1 G0S2 TM2D2 DELE1 CTSZ C1QBP SRA1 AKR1A1 GTF2H3 B3GALNT2 SLC48A1 ELMO1 FGR SLC26A6 MAP7D2 RBM22 NR2F6 HS3ST2 DAPK1 EBI3 PELI2 ADPGK KCNH6 FGF5 TTC8 SOX4 ABRACL PLEKHJ1 SPOPL KBTBD4 SOCS1 TICAM1 KIF20A ACHE PTPRE SLC25A11 AOX1 TRAM1L1 PAPSS1 EIF5A2 CAMTA1 CSTF2 MCM3 LAMP2 POLE3 SCIN GRPEL1 PTP4A2 SLC35F1 MALL DAB2 ABL2 MRI1 P2RY14 SDC1 SNCG TM2D3 PLCH1 FZD9 TMEM167A HMOX1 PAN2 STAB2 TIGIT SIRT7 ANKRD13A ITGA2 IGFBP5 NECAP1 CNTNAP5 COMP MAFG ADI1 NOVA1 DHRS11 RUVBL2 ATOX1 RBM23 ITGA6 BAZ2B ZSWIM6 KIF27 VGLL3 SOWAHA MBLAC1 CSRNP1 C12orf75 CA10 APOBEC2 S100A9 RFFL N4BP2L1 CDK2 SCN9A PARD6B EBF3 GNAO1 TXN2 CCM2L NNAT ZNRF1 BAK1 PGAM1 RDH14 VPS36 DKK2 CDK2AP2 SCAMP5 ENPP7 CSF1 TMEM134 GGA2 ATXN2 GALNT3 MLF1 GOLPH3 MTX2 BID PIGU HOXA5 ATF1 H2AZ1 C12orf43 SPRY2 CRB1 POC1B IRF9 PHF5A APEX1 GNG2 RNF170 ARHGAP6 HFE SUCLG2 CADM2 BLOC1S2 SLC5A7 SMCO3 LYPD1 BLZF1 BCL3 C5orf15 TEN1 NPC2 RAVER2 CLDN1 PFKFB3 TMC4 ARF3 FIGN C5AR1 PSRC1 ZBTB42 ITGB8 NT5M ALKBH5 TMEM201 THY1 MYBL2 MARVELD2 SLC25A44 SCN1A GABARAPL2 UBE2D4 C1orf122 ANAPC13 SURF4 LSM4 RASGRP4 POP4 PIGS SORL1 ERG28 TIFA VRK3 SLC2A12 ST3GAL5 GALNT14 GFPT2 PLXNC1 UNG SF3B3 CYRIA PPP1CC KIAA0408 RAC1 DAPP1 CBFB CAPZA1 LURAP1L ENOPH1 RASL11A NRROS SH2B3 KCND3 SRSF6 ZNF558 TMEM42 HSPB6 CAVIN4 UBE2I TMEM121 HINT3 SLC39A11 NR6A1 TFRC PPM1E SMAD9 PPT1 MYG1 CTDSPL
Column: 12864_2025_12304_MOESM4_ESM.xlsx-Table_S4A_JE_HEmiRNA-Unnamed_1

Genes (422): POFUT4 STAT4 ITGB8 AK3 SPATA16 MIMS1 CUTC ZNF365 MMD KLHL1 VASN PLEKHA3 PPAT MAT1A ZMYM2 SIGIRR PSAT1 ZNF280C NDUFAF7 TRIM47 TICAM1 ACTR6 MX2 PABPC4 ELOVL2 PARP6 KLHDC1 ERLIN1 TMEM161B MYL6 SLITRK6 STRBP MEGF8 VRK3 AK7 MDGA2 EGLN1 RIPPLY1 ATP8B4 TIMM8B UBE2D4 PLB1 CNOT6L OLR1 ZFC3H1 ITFG2 CPQ RDX TET1 ZBTB2 GTPBP8 SNN SNX22 LYN SKA1 CCDC175 GLDN KITLG TAB3 KCTD13 PAPOLA C1orf210 CEBPG ARL15 LYRM2 DNAJC24 CDK5RAP1 DEPDC7 ZFP1 LECT2 SNX8 MIOS ERRFI1 CCL28 ABCD2 RPRD1A POMK ZBTB37 DUSP6 SNAI1 KCNQ1 R3HDM2 LUM DENND4B TMEM218 ALDH1A3 SLC25A15 SEMA3A E2F2 DAPP1 BACH2 PCDHB16 TMEM203 KLRF1 ATP10D CAMTA1 STAT1 STX11 DYNC1LI2 NDUFA12 SOCS3 SRSF6 ST7L AGGF1 SPDYA PABPN1 ZNF385A CPXM1 MCM6 GFPT2 SCN9A IGSF21 KANK4 CDK17 MSANTD4 C4orf17 APOBEC2 RASL10B MARCKS COQ3 SLC15A3 SH2D6 CHST10 CYP39A1 FAM180A TTC17 TMEM121 GRB2 RHOBTB3 ZNF3 FAM110B TAMALIN SLC2A9 UBN2 SH3TC2 COL8A2 ZBTB9 AREG TRAPPC6B PARVG DLGAP1 MTF1 CMC1 KLF7 MAFF TTC8 F11R GUCA2A PRIM2 FOXJ3 DUS1L PUS7 ABHD6 RAPGEF5 ZSWIM8 PDSS1 IGF2BP2 MDH1 UBTD2 CEP68 PTGER3 G0S2 NKAP STX6 SLC49A3 NMI LRCH1 DYNLT1 ADRB2 CAMK4 KCTD12 ITGA8 ZCCHC8 PHAF1 FBXO36 MEOX1 TFB1M ZNF793 TKTL1 PGP CMTM8 CRADD RAB7A PDE4A HNMT NEDD9 BNIPL BRD3 ENPEP FGF9 CYP26B1 TP53BP1 CAVIN4 BRF1 CLK1 CNGB1 GLIS1 PRR15L METTL17 ELOVL4 SARM1 RLBP1 MTHFD2 ARHGDIG KLC2 PIERCE1 SPRYD7 TRIM35 GALNT5 CCDC142 FAM193B LZTFL1 YPEL3 CPT1C BCKDHB DCLRE1A KCNK16 TRIM68 RHEBL1 PPARD ANKRD10 HIBCH FABP2 PGAM1 NFIC C6orf89 GNPDA1 PLEKHG2 HOXC9 PUM1 MS4A10 ZNF248 TRIB1 E2F3 EGR2 TRMT10A ISCA2 ZNF32 SYNGR3 FAM120C LRRC8C PHKA2 EPCIP PITHD1 TMEM38A FAM219B ZNF500 ADORA2B HOXA2 RASA1 RAPGEF4 CEP57 FAM117A CAT SI EMB PHF1 GYS1 ACVR2B TRIAP1 BLOC1S3 FAR1 ZNF197 SOCS1 DNAJB7 CLASP2 DHX15 TCIM STC1 DACH1 HIRIP3 SLC5A7 TNXB TPT1 TCF3 ENOPH1 RANGRF NPAS3 NR5A2 SLC35G1 UBP1 CDK13 FLRT2 TCERG1 ZNF214 IDNK ARMC10 TDRKH DDX42 KRT12 P4HA3 MLKL NUDT15 ARCN1 POU2AF2 TRAF3IP3 SGSH LAS1L CEP170 FAM169A RNPC3 RNF215 GABRB1 SPRY2 B3GALT5 IL10RA HDAC6 UPK1A PRKAB2 RAB8B EIF4EBP1 TXLNG CBLN4 ASPH FUS HOXA5 THUMPD2 DKK2 EEF1A1 CHAMP1 SNX10 HLX PSPH IFNG AKR1E2 TOR1AIP1 FSD1 NAT8 RILPL2 CD74 ASH2L HNRNPD FGFR3 HIBADH CDKAL1 KL USP45 FBLN7 RHBDF2 MTRF1L FBXL20 SNX15 MGST2 RHOQ DSCC1 TNFSF8 SERPINA11 ZNF398 NINJ1 CADM2 IQCB1 RSPH3 CPNE8 JMJD1C PDE7A CEP44 CXCL16 DMTF1 ZKSCAN4 SNAPC5 EMC2 CD180 SEPHS2 GPR82 NARS2 RBMXL1 CXXC4 COL9A3 EIF2AK4 RBM7 ZNF772 MSI2 VSTM4 HOGA1 ARL16 LIN52 PPP1R2 ATF3 FCER1G HHIP ERAL1 NUS1 SLC1A3 MFSD2B AFAP1L2 HUS1 TARDBP TMEM181 G6PD SLC48A1 KLKB1 TSC22D3 CCDC68 CTSZ RNASEK PCDH8 PRRC2B SCCPDH TENM3 FBXO38 CDKN2D NYAP2 PALM2AKAP2 IST1 MRM3 CYRIA LRRC8B MED27 LITAF GIGYF1 HEBP2 IGDCC4 SH2B3 RORB EHHADH CERKL CCDC17 KIAA0408 INSL3 REPS2 NIPAL4 CCDC43
Column: 12864_2025_12304_MOESM4_ESM.xlsx-Table_S4B_JELN_HEmiRNA-Unnamed_1

Genes (984): COQ3 SHLD1 NR2F2 PIGU MYO19 ZNF558 P4HA1 ITGB2 ADRB3 DEPDC1B TUSC1 PLEK2 PSMD7 LPAR6 SORL1 HOXA13 L2HGDH BRSK1 LAMTOR3 CCDC40 N4BP2L1 SH3BGRL3 FMO4 TTLL7 NGLY1 CCDC28A PLAU ATOX1 PPIP5K1 PAIP2B IFI6 ECE2 TNFAIP6 MANBAL FCHSD2 C3orf38 LYZ HSH2D C9orf43 SCTR ENTR1 ZNF432 B4GALNT2 PLEKHB2 DCAF7 MIGA1 ANK1 PXMP4 MCOLN2 EBF4 CTSB TMEM179B BACH2 VPS36 L1CAM SDC4 TRMT10A ZDBF2 NR4A3 KNTC1 COPZ2 TM2D2 TINF2 APOBR PRF1 FAM219B KREMEN2 SLC6A16 ATXN10 TGOLN2 TCEA1 USP46 NDFIP2 USP45 CYTH1 MZT1 TMEM121 DAZAP2 SEMA3A GNA15 TOPBP1 VAV3 PDZD11 MXI1 KITLG CLEC4G CTF1 TMOD3 OASL RAB26 TRMT1L CCDC149 EIF2B5 SPRYD4 INIP TPMT RAB3B SLC25A25 AIFM1 PRDM1 SDAD1 LRRC10B NEDD9 MTF1 PLP1 ACP3 NT5C3A ITK ASB18 DUSP19 ATP11C RPS6KA1 RCN2 CD99L2 TUBD1 RSBN1L CITED2 DNAJC16 DGKZ PHKG2 MBLAC1 TOP3A NUBP1 KLHL42 TUT7 STING1 BID ACOT7 TBC1D1 PLAC8 CAPN5 ABRAXAS1 HMGCR ATP8A1 CASZ1 AKR1A1 CCDC102B FAP RELN PAPOLA MED14 TMEM62 BEND3 ZBTB34 PGAP3 LYRM4 PIMREG ST3GAL5 CHAC2 ST6GALNAC5 KIAA0513 PDRG1 GRPEL1 BCL2L14 RUNX1T1 PPP1CA RBCK1 ITGB6 ABI3 CRLF3 SDC1 TMEM243 SRD5A1 CSE1L ITGA6 IDS NEU1 FCER1A CCSAP CTNNBIP1 CCDC170 TENM3 LFNG AFAP1 EIF3D HERPUD1 IGSF9 EGLN1 MYBL2 BMAL2 CPNE8 KCNMA1 HOXA10 TPP1 KLF4 ITM2B MMD FBLN5 PTPA CZIB C1D THUMPD1 EFCAB14 TRIB2 CASP3 MAP3K11 BCL6 SNX8 SPDL1 EEF1A1 PPID UBE2J1 CACNA1D SMIM12 KCND3 BICC1 FKBP14 BLZF1 ARHGAP12 VGLL3 IRAK4 LUC7L GFAP RASA1 EIF5A2 KCTD11 FAM131B ZBTB20 LGR5 SHOC2 F11R LETM2 MEGF8 PRXL2A GRK5 EIF2S1 POC1A VASH2 VMA21 LURAP1L TMEM134 CDKN2B LONRF1 TGFBR3 PLEKHA3 MSRB3 ARPC5 ZNF503 KCNJ3 CTSO PIGH ZNF713 CAMK2N1 GDF10 PSAT1 SLC26A6 FRS3 LYPD1 GET1 MFSD6L PPP4R4 GALNT5 MILR1 CDO1 DTNA ST6GALNAC4 HFE MOSPD3 YPEL5 DESI2 HNRNPA1 PSMD10 PPME1 WEE1 FAM199X RPP25L SAC3D1 HASPIN GNPDA2 SEC13 TRAF5 UBE2D4 FSCN1 PLXNC1 MINDY2 LRRC8B ARHGEF39 NOP2 PPT1 FANCL MFN1 THOC6 TCEAL9 RBM7 SELL MCUB CRB1 RAD54B BEX3 ADCK1 CAV2 ZFAND5 GKAP1 HOXD9 ZCCHC4 RGS18 CCM2 MPZL1 KLRG1 EPB41L4A MPHOSPH6 PTP4A3 ELMO1 GFPT2 ZMYND11 MORC3 KIF27 CCN1 YWHAZ TCEANC2 TSPAN33 DRC11 CLNK IL17RD IFNGR1 MIS18A CCDC28B LSM1 AKR1E2 ZNF599 RFFL KPNA5 RAPGEF5 ING5 PITPNM1 SLAIN1 PDIA6 RBM20 MLF1 SH3TC2 SLC39A11 B4GALNT4 C11orf52 PTP4A2 H3C7 ARMC7 KCNJ16 FAM149B1 LIPA AFF4 CDC40 TFRC PEBP1 ERBB4 NCBP1 TNFSF8 TPH1 HOXB3 ISG20 SLC22A16 SRP14 CD300E GLDN OSTC SLC12A3 SYNPR TSC22D4 NCOA7 RAC1 DIP2B GLCCI1 CNNM4 UBE2D3 HS3ST2 RBM23 STRADB NUDT17 ZC2HC1B CXCL11 ASXL2 IL17RB MTRF1L HMGN5 PGBD2 CCBE1 NR6A1 TENT4B DOK1 ALS2 FHDC1 RPS6KA6 ZNF606 INO80D SYNDIG1 TMEM218 GOLGA3 ZMAT1 PIGS CCDC107 IL6R TIFA HTR2B TRPV3 ZSWIM6 FUS AGPAT5 MIX23 TBCA NR5A2 SIRT7 SIGIRR GRB10 FAS FKBP11 KBTBD4 KCTD7 CAPRIN1 SERTAD3 SPARCL1 NABP1 F13A1 MTUS1 SEMA4C SNAI1 ZNF782 ADA2 PIK3CA PHACTR1 CABP1 CEP170 NECAP2 ZNF496 EPM2AIP1 TRIM47 PRRG4 BLOC1S2 AGMAT PSMB7 FZD8 MYEF2 CMC1 YTHDC1 GMCL1 PSPH BRD2 SPIN1 RHPN2 LRRC19 PAIP2 CDK1 CEP19 DDAH2 TTC7A MAK TSTD2 ZNRF1 ACTA2 PRPF31 ARID3B GTF2H3 MAN1B1 STX2 TMC7 PLCL2 CTDSPL PDE7A CTSA CNTN1 PGAM5 ZHX1 SBF1 SYNJ1 CREBRF ADAMTS3 FLI1 NOVA1 EGR2 LYVE1 CLIC1 MAMDC2 ZC2HC1A NECAP1 STK39 PPDPFL TMEM9B TMEM86A CCDC39 FNDC4 ARL4A TMEM161B RUNX1 ZNF536 DOT1L FGFR3 CDC42SE1 EPC2 MCEE MDM4 PRR15L DPY19L4 YTHDF2 LIX1L PDS5B MAP3K1 LRRC3 PARP12 BECN1 C19orf44 LAG3 IL7R TAB3 CLDN1 CCDC198 KCNG1 MED30 EMP2 EVA1C ESRRG STAG1 SLC49A4 DNAL4 DENND4B TMEM41A FTCDNL1 NDUFS4 EED PYCR1 TENT2 ASF1B AK2 NSF PPA1 IGFBP5 FAM167A PRKAA2 YWHAQ SPSB4 SLC25A30 FBLN2 TOR2A HDDC3 POLR1C PSMB8 TRAPPC11 GLP1R DERL2 DHX15 PHF2 LYSMD3 PRPF19 GPM6B ADORA2B GABRD ICOS GNG10 SLC25A44 METTL15 TET1 MTDH SCN1A GFM2 ELOVL6 FKBP3 KLHL24 PFKFB3 FBXW4 HOXD4 LRATD2 MBD2 RNF170 ZNF280C DQX1 IFT140 ZNF800 SLC2A12 IP6K3 ARHGEF12 KLHL6 SLC16A6 RNF186 NIPAL4 SKAP2 CSRNP1 DDX20 SYNRG STYK1 HELLS C1QBP CASP8 IFNAR1 DENND2C PARP1 GTPBP8 PKP4 SBSPON ANP32E ALG14 COIL MSL1 CD81 DAB2IP VRK3 LIN52 ACADL GMFB SMAD5 PURA GRAMD1A FGR ELAC1 NEXN MPZ RHOF GGA2 C5orf15 DOLPP1 CNOT6 CDC37L1 RABGAP1L FGFBP1 RMI2 ADAM19 ANKRD54 TM6SF1 SEMA4D COPB1 PPIF MPHOSPH8 PFN2 SUV39H1 UBE2E2 ZNF41 SYVN1 EIF3A MEDAG HARS1 PURG SLC35F1 GATA6 LIMK1 SERPINB1 IRF2BPL AFDN FAM8A1 GRB2 PCMT1 CEP72 PPP1R2 PRKCD TRIM55 DAZAP1 TRIM23 CHST10 SHE DTX3L SLC2A9 PPP1R14C H2AX BRWD3 URM1 FBXO28 VASN FAM117A SLC35A4 ACTC1 PPTC7 MARCKSL1 TUBB6 CGN BTG1 COPZ1 SLC20A1 HECTD2 PIGA KDM3A XCR1 NFE2L2 ST8SIA4 GDF9 CCNG1 RASA2 NT5M ANKRD34A PTPRE PRKX PCDHB7 CDK5RAP1 SLC19A2 LCLAT1 RAD23B CKS1B ASPN ENTPD4 STARD13 CYP51A1 CEP112 GPR107 EMID1 ACVR2A SCARB1 YPEL2 ARHGAP6 BSDC1 WDR77 BTBD1 NPC2 ZMYM5 SMARCA4 SLC25A15 BLCAP POP1 CBLB XAF1 GALNT3 ZNF184 ABHD3 TMEM144 ORC2 FAM178B SPRYD7 ARL2BP SNX10 RASGRP3 TCFL5 ZEB1 DUSP5 CES4A MOGS ACKR4 PRG4 RAD21 RBMXL1 IFI44 SOX9 RHOBTB2 GCC2 STAT3 MACF1 BNIP3 GMIP MED24 KCNS3 IPMK STAT4 CHAMP1 MINDY4 FAM3C BIRC3 DDX50 SYNE3 CRYZL1 CCNL1 DENND4C BAG2 KPNB1 ZFP69 ANTXR1 CAV1 MFHAS1 TMSB10 KCNH6 SLAMF1 APEX1 NXF1 KCND1 MSN TAF8 ABT1 TRIAP1 VPS4B RBPMS2 BCL10 GRIK3 OXR1 RAVER2 FBXO45 SHC4 DLL4 KHSRP RPGRIP1L IMMT PTPN22 CDH11 CIRBP UBP1 THEMIS2 NUCB1 PAN2 SLC38A2 MTSS2 KLHL11 TP53INP1 GCLC ALKBH3 LAMC1 SRSF2 NUP210 FBP1 ZNF462 MYG1 AP1S2 CDIN1 RASGRF1 CNOT11 SH3BGRL TAF4B UBXN4 HDDC2 PRKAR1B KAT2B BNIPL SH3BP5L HNF1A VAMP8 SLC49A3 STAC DRC1 BAK1 DOCK11 LIN54 UBR5 RWDD4 GAA ST6GALNAC2 SFXN4 ADAMTS13 RBPMS ANGPT1 RIDA AADAT CCRL2 PCOLCE2 MACROH2A1 SLA DKK2 IRF9 IL17D CDNF RBM4B PTGER3 HPS3 PCSK7 HCLS1 IMPA2 SUMF2 LITAF SCAMP4 RBBP6 MTHFD2L CAT BTD GART NCF4 GRID2IP LBH KYNU ZCCHC24 ECT2 HCN4 GLTP ZNF624 TLR5 RAB20 CTLA4 PELI2 TULP3 ADSS1 EIF2D SMAD9 DTD1 CDKL5 ANKRA2 CHFR CYYR1 TOE1 TMEM167B SNAPIN ANXA3 SCIN KRT80 SCRG1 CNOT7 PPM1E NREP CBFB PRIM2 PCK2 MEX3B SF3B5 ASPA PSMA4 TBCEL GNAO1 DDAH1 CDK2 IFNG ITGB1BP2 DCUN1D4 DENND2D HLX RUVBL2 GRK4 ACVR1 LRRC58 ADPGK ABHD6 TAPBP ARHGAP24 STARD6 NKAPD1 ZNF451 UCP3 SLC51B STAT1 PALM2AKAP2 ST6GAL1 RBM22 FAM43A ETFRF1 TTC39A UBALD2 LUM CYB561D1 HS6ST1 CAMTA1 PEX12 TFEC BLM DRC9 HOXA3 LDLRAD3 PPP1R37 C12orf75 MDM2 GPR31 SCAMP5 EAF1 CDR2 SCO1 TMUB1 AFAP1L2 RRAD EXTL2 SLC39A9 SLIT2 U2AF2 AMOTL1 KLHL20 LYRM2 HMGXB4 ARF6 KCNRG ARHGAP18 MYB CCDC43 HSPB6 DPT THPO HIBADH RNF207 ANKRD13A SGMS2 PGK1 PLEKHH2 GSKIP DCK SNX16 DCAF11 ENOX1 ACTR2 SPPL3 SLC6A5 FOXRED2 ABRACL GAS1 GAR1 DAPP1 UFL1 ALKBH5 TMEM33 IRF4 RARRES1 FADD CBX7 ITPR2 ARHGEF15 CCM2L DPH6 ULK3 NEDD4 CAMK4 DNA2 FNBP1L KANSL2
Column: 12864_2025_12304_MOESM4_ESM.xlsx-Table_S4C_CPP_HEmiRNA-Unnamed_1

Genes (115): SCAMP5 MACROH2A2 IAH1 LPIN1 EDAR TGIF1 DTL ZNF599 CBFB DUSP22 BBOX1 MAP3K8 CYSTM1 RHOG GFM2 MCRIP1 PCDHB16 CEP164 NOVA1 PPP2CB DCLRE1B ILK ZNRF2 IGSF6 CYBC1 BPI ELN ACTR3B CATSPERG TAFA4 RSPO3 MAPRE2 RGMA TACC1 GRIPAP1 MMGT1 BAG5 RCSD1 TSG101 PNKP ZNF23 APLNR ABCA4 LITAF C1QL1 IL27RA CD28 CNP CD164 FASTKD3 VASP DMRT2 FABP2 HOXC6 HGSNAT MAB21L1 EIF4EBP1 PPP1R26 PRRG3 MON1B CNNM3 DNAAF2 ATPSCKMT PUSL1 MPHOSPH6 MOB1B SLC10A3 ST8SIA4 RIPPLY1 TSC22D3 SPRTN GNG2 PEX14 B2M GRIK2 HTATIP2 WSCD1 SVOP G0S2 DKK3 ABITRAM POU2F3 CCDC77 ACTN1 PPM1M SNX15 RCOR1 S100PBP CITED4 PRTG C1QTNF12 CRP KDM1B HYLS1 EPM2A DARS1 KIF2A KCTD14 RILPL2 PSPH ANP32B SH2B3 CYB561D1 PHLDA1 AOX1 PLOD2 CXCL16 SLC6A3 EXOC8 IL21R DHX34 DLGAP3 PLEKHB2 PGBD5 RAI14
Column: 12864_2025_12304_MOESM4_ESM.xlsx-Table_S4D_JE_MAPIvsHC-Unnamed_1

Genes (27): MON1B PPP1R26 KCTD1 AUH B2M VASP CD244 ZFYVE26 IL21R SNX30 HOXC6 MSX1 SLC9A6 GREB1L CXXC4 PPP1R14C ZNF277 CNP CCDC102A HP1BP3 NFYC RNF207 WWC2 RHOF FANCE STXBP6 PHETA1
Column: 12864_2025_12304_MOESM4_ESM.xlsx-Table_S4E_JE_MAPTvsHC-Unnamed_1

Genes (160): HOOK1 C1orf115 PGBD5 MCRIP1 PSMG1 MOB1B EXOC1 CYSTM1 PPME1 BPTF GFM2 SPRTN MIER1 DNTTIP1 BPI IGSF6 CACHD1 BEND4 CXXC4 RBP2 DARS1 OTC FANCE MACROH2A2 GPR4 BMP5 KCTD1 SHPRH IKZF5 PHETA1 IFT52 CBFB LPIN1 ABITRAM MAN2A1 ZNF599 DTL CD164 UFL1 CLTB USP9Y EPHA4 CNN2 RHOG C6orf89 POC1B RABEPK WWC2 CLUL1 SVOP HTATIP2 C1QBP LENG9 STXBP6 STK17B DGAT1 NR5A2 IQCH GRIPAP1 CD244 ALG14 TAFA4 PRDX2 ANO2 CCDC77 TSG101 MPHOSPH6 KIF2A ICOS GOLPH3 FUT8 GNAQ CYB561D1 MTR GNPNAT1 RHOF YOD1 CD96 SCAF11 BRCC3 BTBD8 SMOX PPP3CC YTHDC1 EIF4EBP1 CANT1 NEK7 PSMA3 PLEK2 DCTN6 RAC1 ZNF23 TLCD5 CCR9 DNAAF2 ZNF706 CNIH4 LSM4 POGLUT3 HEPACAM RNF207 SCAMP5 CSTF2 MTX2 SLC35F5 YWHAQ TSLIG1 KDM1B PRTG PRELID3B SLC30A9 GPATCH2 DEDD2 EFHB PLOD2 TCTA SLC37A1 CASR S100PBP RCE1 GPA33 MS4A2 CCDC85A SH2B3 SNRPA1 UBE2D4 CCN2 PSPH ATPSCKMT PPP2CB CCDC102A ZBTB20 DGCR8 CRP HYLS1 TMPRSS15 SLA2 KANSL2 RBM4B RNF186 ALYREF RAI14 ZNF277 HP1BP3 VTA1 PTPN18 BAG5 SLC9A6 CD28 UCHL5 CYBC1 MIX23 EPM2A SNX30 TSC22D3 MMGT1 GRIK2 QDPR IGSF8 AGFG1
Column: 12864_2025_12304_MOESM4_ESM.xlsx-Table_S4F_JE_MAPIvsMAPT-Unnamed_1

Genes (525): IPO13 CTNNA3 SEMA4C ZFC3H1 RGS17 CASP3 OTC TTC14 ENPP1 ABHD12 HSPA1L HS1BP3 PI4K2A PHF1 LIG4 GALNT7 RGCC RNF4 ADRA1A QPCTL HMGA1 MGAT1 CDC42BPG USP45 HARS1 RAPGEF5 SNX31 GPATCH2 TUSC3 SLC16A5 MATN3 MAPK12 SLC35A1 LYRM4 CNTFR SLC24A2 TMEM65 DUS2 MSL3 NPEPPS PSMA4 RCSD1 SH3GL2 PBX4 CTSS TSPYL4 DUSP5 MYBL1 SGMS2 GIT2 STAT4 FTCDNL1 PTGER4 SNCB FAM169A DYNC2I1 PLAA PKP4 TSPAN17 ASCL2 SCN4B EML5 RABGAP1L EFNB2 JPH1 C17orf67 EFHD2 PLEKHB2 GPATCH3 NDP COPS9 VDAC1 TXNL1 ATP13A2 ENPEP KLRG1 CANX KLHL13 ALG13 DRAM1 RIBC1 MS4A8 IQCH PPM1M TGIF1 EEIG2 KCTD14 TDRD5 NSMAF C19orf38 CX3CR1 TIMM17B N4BP1 VAPB RALY LIAS PEX12 SWSAP1 PHETA1 MXD4 ITGB2 XRCC3 PRKAG2 UBE2H AGO4 SNX24 IPO5 DYNLT1 SPRYD4 NT5DC3 GLB1 EIF4EBP1 CCDC68 PDK4 RNF13 IGSF6 EFS UTP3 ABI2 PRR15 S1PR4 LITAF TMEM106C SAR1A OR51E1 E2F3 ATP11A PRPF38A THY1 MAP3K7CL GAS2L3 PTAFR DEGS1 RTN4 GRIA3 GPR137C PTPRJ DDI2 CAMKK1 KDELR3 CHEK1 CCDC87 SLC16A1 SYK MORN2 ST6GALNAC2 FKBP1B FBXO10 FOXN2 RAP2A MAP4 CD180 ABCB11 SHMT1 SMS CCDC24 FBXO40 TMEM165 RAI2 ENTPD7 ATP6V1A FOS ST3GAL6 IL10RA DSCAML1 ANKRD44 MFN2 UBQLN2 ARHGAP17 SYNGR2 BCL10 GABARAPL2 KLF4 GNPDA2 SMPD3 PDCD6IP FBXL20 PRIMPOL TPK1 MAFG SCCPDH SPTLC2 RNF141 CCDC28A TOR1AIP2 CHD1 UBASH3A LYZ HPGDS ALDH1A1 MTSS1 ACBD7 GPR171 LUC7L MKRN1 SPRYD7 GMFB HOXD9 CYP27B1 GRHL2 MSRB3 ADAMTSL4 SEC22A RASSF2 MBP KLHL15 JAZF1 CD40LG ITGB1BP1 ATP6AP2 COMMD7 ADAMTS2 SLC25A4 APPL1 BICDL1 PPIP5K2 NECAP2 FAS SH3TC2 MAFB GORASP1 PRSS33 GRIA4 ARG2 GNPTAB TNFSF12 VMAC DDX19A PPP1R15B CEBPG BATF2 PAK3 CXCL16 RAB30 DR1 RWDD2B GPC6 ATP5MC2 ACYP2 SNAP23 KRCC1 HHEX EVPL CD2AP GTF2H5 GLDN CDH5 MDK CD207 KLHL28 ZNF772 NYAP2 ANGPT2 MYCN GRIN2C CXCL11 PIP4K2A SCPEP1 SLITRK6 SVEP1 SNX10 FAM53C TMEM254 CPT2 AARS1 CEP112 NEDD9 PEA15 DBF4B MAPK6 ITGA8 HVCN1 ARRDC3 TGIF2-RAB5IF SGSH SEPHS2 PYCR1 CHST11 LONRF3 TBC1D10A RRAGC TNRC6C PGAM1 TFRC BAMBI SLC15A3 KCNS3 SLC10A3 ITGA7 BANF1 BCKDK LHFPL6 PPP1R3E BCAR3 RAC1 CIC CD69 ZNF416 ZNF184 PNPO C3orf18 JAKMIP2 PTH2R ZNRF2 VMP1 LRP10 PPP1R12A CCDC6 DLD LDLRAD3 ITK ARL15 SRD5A1 IPMK INTS6L HCN2 AGO1 BAK1 CBR4 ATP8B4 HAS3 RPH3AL NDST3 RAB14 TMEM219 SMIM5 TM2D2 UBXN1 NCKAP1L TIMD4 ADAM19 POLE4 RASAL1 CMPK1 EPHX3 LYN PPIC EYA3 MYL12B PGK1 MARCKS SCAI GXYLT1 IL4R CTLA4 ADORA3 PIGH BCL2L15 PSPH CAB39 TMEM167A ALCAM TMEM68 SAP30 NRAS ZBTB34 ZNF879 CLN6 ATG12 NHLRC3 CDKN1A GADD45A CUTA DTWD2 WARS1 NR1H4 CHMP4B NEIL2 TMEM121 PCGF3 SH3BGRL3 NUS1 CTSA YAE1 EPM2AIP1 TSPAN13 EIF4G2 KITLG SLC44A1 NR4A1 STK35 MAT2B RND1 FBLN7 SPATS2L ENTREP1 SNN PCP4L1 RAP2C WIPI2 LPGAT1 LRRC8B PCYT2 C1GALT1 TMEM117 MOB3C EXOC8 PRKAA2 ZDHHC20 PWWP2A TMEM143 ADRB3 GTPBP8 ARL8A RALB MAFF CDH10 SYF2 CD247 AMACR FLOT2 CTNS NPAS2 EMID1 TGOLN2 TRPC3 MTDH TDRKH DESI1 SLC25A44 C5orf34 PIP4P2 ZFP36L1 GEMIN8 RERG RELL1 TMEM125 TMEM25 PAPSS1 YBX1 IFFO1 GCH1 TRUB1 ATP6V1D RPS6KA1 MSX1 TMEM168 CYP4F22 SLC28A2 FAR1 INTS5 CD5 KLF6 PI15 NUPR1 THOC6 CITED4 ZNF654 OSTM1 ADO KRABD3 ARL8B SPART ATL1 SOX17 SOCS1 RNF181 RAPGEFL1 ARF4 SNX15 IL16 BACH1 SDCBP RBM22 SERTAD3 LURAP1L HIRIP3 NOTCH2 CMTM3 AZIN1 BNIP2 CCDC28B ATOSB PSMB10 TMSB10 UBXN2B EEF2K TNPO3 IL1RN TBX20 KGD4 SH3BP4 VAMP4 SCAMP5 USP12 BRI3 GYS1 LIMA1 CYP2B6 GRB2 ARPC5 CYSLTR2 RNF125 C1orf122 TMCC1 SYT7 TLCD1 GUCY1B1 TTLL1 TTC22 RCAN3 LRP6 DNAJC3 CD244 FMO1 PRXL2A P4HA1 SLC10A2 RALBP1 ATP6V0D2 STT3A TBX2 MTCH2 GALC ZDHHC13 NUDT15 PHTF2 NLRP3 FBXO30 ZBTB14 ACTR2 PLN OSGIN2 SERP1 RIMOC1
Column: 12864_2025_12304_MOESM4_ESM.xlsx-Table_S4G_JELN_MAPIvsHC-Unnamed_1

Genes (160): SYNGR2 NECAP2 SNX15 USP11 TBX2 RNF13 ADORA3 SYK CITED4 FMO1 TGIF2-RAB5IF TMEM219 KBTBD8 TUSC3 MICALL1 IPO5 TMEM106C OSGIN2 FBXO40 CCDC68 CXCL16 SLC16A1 TTC22 SPRYD4 BCAR3 ZC3H7B LITAF SLC10A2 PRXL2C MSX1 TMEM117 SLC10A3 CCDC28B RERG NPAS2 BANF1 XRCC3 SLC28A2 MTCH2 CUTA PLEKHB2 NT5DC3 HSPA12B POLE4 ITK SEC22A CD180 EXOC8 GRIA4 CCDC24 HARS1 LDLRAD3 RAC1 S100A14 SLC15A3 PRKAG2 RAB14 IL10RA DBF4B PYCR1 FZD8 ADRA1A KCTD14 CTDSPL NUMBL PSPH JCAD CX3CL1 HIRIP3 NNAT ACTR2 VDAC1 MAFF PGK1 COPS9 ABCB11 SCCPDH CLDN11 SOX17 SYF2 PPIP5K1 SMARCA5 GCH1 ZDHHC13 LYRM4 IL4R FECH SMIM5 TSPAN13 PHF1 GRB2 DEGS1 SLC44A1 SGTB LUC7L CMPK1 USP12 SNX10 STK35 MYL12B KITLG TBKBP1 DHRS11 BCR CEP112 EIF4G2 RCSD1 NYAP2 ZBTB14 PPM1M SNX24 GTPBP8 CCDC87 IGSF6 UTP3 MAPK12 STAT4 MAFB GRIA3 TDRKH SPRY4 RRAS EMP2 KLF4 RHOJ MTDH TFRC GMPS HHEX KLHL13 RALB MORN2 SGSM1 GUCY1B1 MGAT1 ARPC5 DLD FGFR3 ZNRF2 ACYP2 RAI2 MAPRE3 GMFB BTD NUS1 LCNL1 SH3GL2 BRI3 QPCTL PKIG NRAS APPL1 FTCDNL1 PDLIM2 RAP2C EFS EFNB2 EEIG2 FAM169A TUBB6
Column: 12864_2025_12304_MOESM4_ESM.xlsx-Table_S4H_JELN_MAPIvsMAPT-Unnamed_1

Paper: PMC12784533 (part 1 of 2)
